Paper: PMC5395694
Source: Rummagene, which extracts columns of genes from supplementary tables. Genes are given as human symbols even where the study used another organism, and not in the table's order.

Column: fimmu-08-00422.nxml--Unnamed_1
Caption: We selected MHC gene regions of HLA-DRA, LTA, TNF, AGER, and BTNL**2**  Disease associated SNPs from the major histocompatibility complex region and their allele frequencies in the Finnish sarcoidosis discovery sample setCandidate genesAGERBTNL2BTNL2/DRAHLA-DRA
Genes (5): PBX2, RNF5, BTNL2, AGER, HLA-DRA
